Paper: PMC8105113
Gene lists read by software from the paper's tables and supplementary files (Rummagene). Names were converted to human gene symbols, whatever the organism studied; row order is not kept.

Column: 6621925.f1.docx-2-Target
Caption: Table S1: Active components in four herbal strategies. Table S2: Common and unique component in four herbal strategies. Table S3: Targets of different components in all herbal strategies. Table S4: Targets of each herbal strategy by deduplication. Table S5: Common targets of different components in herbal strategy I, II, III, and IV. Table S6: Common and unique target in four herbal strategies. Table S7: GO and KEGG pathway enrichment analyses of targets in four herbal strategies. Table S8: Score of potential protein-protein interactions. Table S9: Interaction count of targets. Table S10: Targets of three familiar drugs in DrugBank. Table S11: Symbols associated with coronary artery atherosclerosis in GeneCards. Table S12: Common and unique target in coronary artery atherosclerosis, herbal strategies, and familiar remedies  Click here for additional data file
Genes (108): SUZ12, CCNB3, ARG1, HSD17B1, GPR35, EED, ADORA1, MMP2, PLK1, HTR6, HSD17B2, CBR1, CD38, SHBG, CA4, EGFR, ALOX5, AHR, CDK5R1, ERBB2, CCND1, KDM4E, CA9, CCNA2, MAOA, CCNB1, CYP1B1, PARP1, HSPA1A, ABCC1, EZH2, GRK6, AURKB, PREP, PTPN6, IGF1R, SQLE, KDR, POLB, TERT, LYN, HTR2B, PLK4, HTR5A, CCNA1, DRD1, CA12, TNKS2, AKR1B1, AKR1B10, TTR, FLT3, BRAF, NUAK1, HTR7, CA6, CES1, ABCG2, CDK1, PIM1, ESRRA, CDK5, CA7, CA1, GSK3B, CYP19A1, APP, INSR, TYR, MMP12, ALOX12, CSNK2A1, SRC, SYK, CES2, ABCB1, STAT3, CA2, AURKA, AKT1, POLA1, CA13, PTPN11, MET, DRD2, ALOX15, TEK, MAP3K8, TOP1, FLT4, TNKS, ACHE, GLO1, CDK4, EPHB4, CA14, HTR1A, BACE1, CCNB2, MMP9, CA5A, PTGES, CDK2, PTK2, XDH, PDGFRB, FGR, NOX4

Column: 6621925.f1.docx-3-Target
Genes (131): FLT3, AURKB, ALK, PTPN6, AKT1, PTK2, SHBG, MMP2, CDK4, CDK5R1, MMP3, AKR1C3, PLK1, ARG1, PARP1, TYR, MAOA, MPO, CAMK2B, CES2, POLB, CCND1, ABCG2, CCNB3, KDR, CCNA1, TTR, CA9, MAP3K8, ALOX15, ALOX5, PYGL, F2, CA12, CA6, CCNB2, PDGFRB, HTR6, ACHE, CDK1, DRD1, FGR, CD38, PIK3R1, EPHB4, PTPN11, CCNB1, EGFR, TERT, CA4, CA13, MMP9, PIM1, ADORA1, AKR1C1, ABCC1, HTR2B, AKR1B1, SYK, PKN1, CES1, EED, POLA1, TEK, SQLE, AKR1C4, AXL, AKR1C2, CYP1B1, EZH2, AKR1A1, INSR, HTR7, TNKS2, PLK4, ESRRA, AKR1B10, CDK5, PTGES, CCNA2, HSD17B1, AHR, ALOX12, HSPA1A, APP, CBR1, KDM4E, GPR35, GLO1, MET, XDH, CA7, TOP1, NEK6, TNKS, ADORA2A, LYN, CA1, HSD17B2, AURKA, NOX4, PLA2G1B, IGF1R, GSK3B, GRK6, MMP12, CA14, CXCR1, AVPR2, CYP19A1, HTR5A, STAT3, ABCB1, CSNK2A1, SUZ12, PREP, HTR1A, BACE1, CA3, BRAF, MMP13, CA5A, DAPK1, NEK2, ERBB2, FLT4, DRD4, NUAK1, CA2, DRD2, SRC

Column: 6621925.f1.docx-4-Common_target
Genes (132): CA14, AKR1C4, ALK, EPHB4, LYN, CCNA2, ERBB2, HSPA1A, CCND1, HTR6, AKR1C3, AKR1B10, ALOX15, CA7, ARG1, NEK6, NUAK1, DRD2, MMP2, BACE1, MET, PYGL, GSK3B, PLK4, CA6, CYP19A1, PLA2G1B, PTPN11, CYP1B1, PIK3R1, ALOX5, CCNB3, HTR7, HSD17B1, AKR1B1, CDK5R1, AURKA, FLT4, AURKB, TOP1, CDK5, TEK, GLO1, CXCR1, CAMK2B, APP, HSD17B2, ADORA2A, CA4, MAOA, AKR1A1, ABCG2, AKT1, ESRRA, AXL, GRK6, CA12, NOX4, PTPN6, CDK4, CA5A, PLK1, CD38, EZH2, CBR1, CA3, MMP13, MMP12, AHR, CCNA1, POLB, BRAF, CA1, CA2, IGF1R, KDR, AVPR2, TERT, DRD1, EED, PTK2, SYK, TTR, HTR2B, ALOX12, CSNK2A1, TNKS, NEK2, PARP1, SUZ12, CCNB1, ACHE, PDGFRB, GPR35, FLT3, F2, CDK1, CA13, TNKS2, SQLE, ADORA1, MMP9, CES1, MPO, CA9, XDH, CCNB2, POLA1, ABCB1, AKR1C2, HTR1A, FGR, CES2, INSR, CDK2, MAP3K8, KDM4E, ABCC1, PTGES, SHBG, DRD4, SRC, EGFR, DAPK1, PIM1, STAT3, PKN1, AKR1C1, PREP, MMP3, HTR5A, TYR
